Paper: PMC4632802
Source: Rummagene, which extracts columns of genes from supplementary tables. Genes are given as human symbols even where the study used another organism, and not in the table's order.

Column: ijms-16-25285.nxml--Gene_Name
Caption: cancer, and endometriosis. For the gene ontology terms associated with each gene, please see **Table 8**  Integration of changes in the expression of genes showing common genes modified in EDCs, breast cancer and endometriosis. The underlined gene names show a total of five genes that were common among all three EDCs (PCBs, phthalate and bisphenol A), breast cancer, and endometriosis. Environmentally responsive genes are indicated in database columnAREGCYP19A1EGFRESR2FOSIGF1KRASNCOA1NCOR1PGRSTC2
Genes (11): AREG, CYP19A1, EGFR, ESR2, FOS, IGF1, KRAS, NCOA1, NCOR1, PGR, STC2
